Paper: PMC12534163
Source: Rummagene, which extracts columns of genes from supplementary tables. Genes are given as human symbols even where the study used another organism, and not in the table's order.

Column: 1240226.f1.docx-0-Gene
Genes (7): STC2, HSPA8, LSP1, TP53, SELENON, COL6A1, FOS
